Paper: PMC10296161
Source: Rummagene, which extracts columns of genes from supplementary tables. Genes are given as human symbols even where the study used another organism, and not in the table's order.

Column: biomimetics-08-00243.pdf-6-NO
Genes (5): F12, F10, F9, F11, F8
